Paper: PMC3646372
Source: Rummagene, which extracts columns of genes from supplementary tables. Genes are given as human symbols even where the study used another organism, and not in the table's order.

Column: v1.xml-Table_1-Marker
Genes (5): CD4, CD69, CD8A, IL2, TNF
